Source: Rummagene, which extracts columns of genes from supplementary tables. Genes are given as human symbols even where the study used another organism, and not in the table's order.

Genes (75): CYLD ETV6 LRIG3 OCEL1 PTEN TET2 EXT1 TP53 STK11 FOXP1 NCOA4 TFE3 CAMTA1 CACNA2D3 MSH2 LSM1 SLC20A2 CNNM2 APC ARHGEF12 CASP8 ARID2 PPP4R2 CAPN15 PMS2 CDC73 CREBBP PMS1 RNF217 NTRK3 MUC1 TSC1 CDKN2A TNRC6B ARID1A BUB1B SUFU VHL SH3PXD2A RET CHD7 EXT2 FBXW7 FHIT SMARCA4 DNAAF11 BCL2L14 SDHB PML NLK NF1 ERBIN MGA BCR NF2 EMP1 ADAMTS16 VGLL4 PRDM1 PDSS2 ROCK1 ASXL1 ARB2A AXIN1 PAX5 RARA MAP2K4 NSD3 CDH1 SFPQ NDRG1 PBRM1 VPS50 RB1 TSC2
Column: NIHMS632238-supplement-2.xlsx-Table_S5-Unnamed_2
Caption: pairs overlapping between tumor and normal samples, 8,695 tumor specific fusion pairs were identified (**Supplementary Table 1**)

Genes (167): RTL5 NLE1 SCAF11 CNTN5 STIMATE-MUSTN1 ERG SYNPR ATAD5 C19orf38 SIAE FOXP1 KCNRG RSF1 ETV6 DUSP26 FBXW7 FLACC1 NEK4 EIF3D FGFR1 IFT140 PKLR SFPQ TMEM204 HSD3B2 DEXI CAMK4 MUCL1 GRAP2 AIMP2 GAB2 DNM2 RARA CARM1 TTC7A TM9SF4 ARMC8 SIK3 CLTCL1 CACNA1G DOLPP1 TRHDE PSD3 SNX20 ALDH1L1 RIMOC1 PDRG1 ZNF500 ACTR3B RB1 NF1 BEND5 CLTC KAT6A GCG TMPRSS2 IGSF11 STK11 UBR3 TMEM9B ABCB5 ZCCHC24 PLEKHG6 EIF4E3 SAMD12 SMARCD2 TOM1 SUFU SMARCA4 ST3GAL1 LARP7 PSMD11 EXT1 FARP2 TMEM126B COQ10B PIP4K2C ANKFN1 POLN THAP3 MED4 ICAM1 PLEKHA2 GID4 ITCH UGGT1 OC90 NSD3 TAFA4 CACNA2D3 CEL ALKBH3 DNAH9 DHRS3 DOCK6 BBX NUBP1 HCN1 NEGR1 PLN CNIH3 NTRK3 ARHGAP45 CDH1 ARB2A SRGAP2 PDS5B INPP4B TMEM154 SLC3A1 GBF1 NTAQ1 ARHGAP10 NIPBL C1orf226 OR13A1 KDM4B PXDNL ASXL1 CD79B ANK1 TKT MGA TFE3 CDKL3 CSMD1 SRFBP1 FOCAD YTHDF2 TPMT LRIG3 NALF1 NUTM1 MOV10L1 ALX4 THBS3 LUC7L CTNNA3 KYNU CDK5RAP3 SLC22A16 UPB1 ADAM32 RUFY1 NPFFR2 CDKN2A SNW1 FHIT ACACA CYRIB ZMAT4 ZNF641 CFAP97 CADPS EIF2AK4 VPS50 PRDM1 IRAG1 NCOA4 ATG10 PTPRG FAM234A PML RNF31 RET SEC11A LANCL1
Column: NIHMS632238-supplement-2.xlsx-Table_S5-Unnamed_3
Caption: pairs overlapping between tumor and normal samples, 8,695 tumor specific fusion pairs were identified (**Supplementary Table 1**)

Genes (48): PMS2 EXT1 ARID2 RB1 VHL ASXL1 ETV6 NDRG1 ARID1A CDC73 APC ARHGEF12 TFE3 EXT2 BUB1B SUFU CASP8 NCOA4 MUC1 PML PTEN NF2 PRDM1 TP53 PMS1 CREBBP CDH1 PAX5 PBRM1 FBXW7 TSC2 LRIG3 STK11 AXIN1 FHIT SMARCA4 MAP2K4 SDHB NSD3 CDKN2A CAMTA1 NF1 TET2 MSH2 BCR TSC1 CYLD FOXP1
Column: NIHMS632238-supplement-2.xlsx-Table_S5-Unnamed_4
Caption: pairs overlapping between tumor and normal samples, 8,695 tumor specific fusion pairs were identified (**Supplementary Table 1**)

Genes (10): NTRK3 BRAF RET ALK ROS1 NTRK1 FGFR3 NTRK2 FGFR2 FGFR1
Column: NIHMS632238-supplement-2.xlsx-Table_S10-Table_S10_The_frequency_of_in-frame_kinase_fusions_per_druggable_kinase_family
Caption: pairs overlapping between tumor and normal samples, 8,695 tumor specific fusion pairs were identified (**Supplementary Table 1**)

Genes (236): IFT74 TYK2 SQSTM1 RET CDK12 ECHDC1 HIPK3 PTK7 SPECC1L CDKL1 AXL TOM1L2 MAP3K1 TRIO TLCD1 SCYL2 EPHA5 MST1R TPM3 NECAP2 GSK3A SPINT2 TNRC6A CLK2 SRPK1 SWAP70 GGA2 JAK2 BRAF PRKAG2 PRKCE BAG4 INO80 RABEP1 VCL MAP3K5 ADAMTS9 RIOK3 NVL BABAM2 DAPK1 NFASC MET MAPK14 WNK1 USP32 ERBB2 LRRK1 PIM3 ULK4 ACVR2A KDM7A EHD1 PANK1 RYK CCDC6 APPL2 PDK2 ATG7 ADCK2 BCL2L11 SRPK2 SPG11 IDE CPEB4 BMPR1A TAOK1 FGD4 TMEM39A SSBP2 MDGA1 KSR2 CLTC SP3 RPS6KC1 IKBKE LIMK2 NEK4 GRK3 TRIM27 CEP85L RBPMS NSD3 STK39 CDC42BPA FAM114A2 EZR ZC3HAV1 KDM2A PTDSS1 CDK6 TRIM33 UHMK1 KIF5B HTT ULK1 KCNQ5 XRN1 ABL1 AFAP1 AHR NCOA4 ABCC1 ERC1 PTK2 LCLAT1 PKN2 AAK1 STK24 EML4 NEK11 MAST2 MED25 TPM1 SPNS1 ALX4 IKBKB ADCY9 TANC2 SOS1 SIK3 IRAK2 MACF1 MKNK2 SCYL1 OSBPL1A GTF2IRD1 TMEM87B ANK2 CDC42BPB CDK7 PHF21A PRKDC PRKN STMP1 PRKCA ETV6 BUB1B MAST4 TBL1XR1 MAP7 FAM53B MAP2K5 TBCK KAT6A SIK2 LMBR1 ATR SMG1 PPP2CA COQ8B NEK7 ECT2 HIF1A ERCC3 LYN MINK1 CAMK2D AGGF1 KHDC1 SOX13 ARHGAP23 STK10 STRN PRKD2 MAP3K4 OBSCN HUNK TRIM24 RNF216 TRAPPC9 KCMF1 GAK CDKL2 MAP2K7 BLTP3A UMPS AHI1 NTRK3 ALDH5A1 PIP5K1C CACNA1D SFI1 AKAP13 PCNX2 GSK3B NLK OSGIN2 STK17B STK11 EPHX2 ITGAX FKBP15 NEMF MTOR KIAA1549 MACROD2 NUAK2 KSR1 RPS6KB1 MARK3 EIF2AK2 FGFR3 MKRN1 CAPZA2 ROCK1 GRK2 TLK1 TFG FGFR2 RPS6KA1 SCRIB JARID2 IRF2BP2 MCM5 SGK3 OXSR1 POLA1 SND1 DUSP22 RPS6KA6 HOOK3 RBM19 TESK2 ROCK2 CCNY EGFR TTC13 TNIK RAB3GAP1 USP13 PDK3 PTPA TRPM7 RPS6KB2 DDR1
Column: NIHMS632238-supplement-2.xlsx-Table_S11-Unnamed_3
Caption: pairs overlapping between tumor and normal samples, 8,695 tumor specific fusion pairs were identified (**Supplementary Table 1**)

Genes (236): IQCH FGFR1 ATL1 USP10 NCR3 PRKCD FNDC3B PTK2 NKAIN2 BDH1 ATXN10 EPHA2 ACER3 NEK8 MTHFD1L INTS7 COL24A1 RNF126 CAT LIMK2 AKAP8 NTRK3 CIITA FYN RABL3 PRMT8 ADAMTSL3 RAF1 AKT3 PIPOX ZNF385C UBE2V2 PARN PRKCA AGTPBP1 WNK1 GUCA2B GLDC STK32A CLVS2 PUS7 CTDSPL PPP2R5E JAK2 TAOK3 FAM227B PHKG2 PRKCE MAPK15 IKBKB USO1 NLN VMP1 KRT9 RUFY1 CLK2 MERTK PRKDC CCDC6 EPHA1 GATA6 CREG2 PTK2B NEK2 PIK3CA ERP44 DISC1 MAP4K3 NEK6 DNAH5 GRK4 TFG NTRK1 RUFY3 ROS1 ETV6 CAMKMT RIPK2 ENTPD1 MAGI1 ACSM1 DNAJC5B MINK1 MAP3K2 AGK WEE1 SSB ANO3 ADAMTS17 STK39 CAMTA1 DCLK2 TUBD1 GRK3 FAM114A2 HECW2 ANK1 ULK4 EPRS1 RIOK3 MICU2 ELAVL3 DPP6 RIOK1 LYN ZNF565 CEP290 MET PITPNC1 GPR37L1 SGK2 NTRK2 CASZ1 MAP3K5 TAF4B G3BP2 CAMK2G RMDN2 HEPACAM2 KDM5A DCC MEGF11 DBR1 CDKL1 SND1 FRMD8 FGFR2 OFD1 SEPTIN14 PERP CDK14 PPP1R1B TEX14 RET MAMLD1 MARCHF11 CFAP68 SHC2 MAP4K1 SYNJ2BP IGSF21 ATG7 CCAR2 PRKCB SETD2 CDKL3 SRGAP3 BCAS3 AP3B1 ASH1L PDK3 ITGB6 LRRK2 CKM NCOA4 TGS1 NAV3 MATK UNC79 CASK IQGAP1 TLE5 ANK2 SDK1 MYO5A HDX BRAF WNK2 LIN28A ALPK1 STRADA DLK2 CD34 ANO10 RBPMS ULK2 SUGCT SH3GL1 ARFIP1 BAIAP2 ALK KCMF1 RGS6 ACADM PPOX MAP3K15 PAAF1 FSTL1 METTL24 DTNB NRBP2 PAK1 EIF2AK1 MSI2 CIT PRKCH KALRN BCR TACC3 SF3A1 GARIN6 NLK CYB5R1 EPHA6 STK33 PSKH2 MACF1 CDH8 SH3PXD2B CAMK1D LRIG3 ADAMTSL2 CHEK2 ARHGAP45 P2RX4 CCNB1 ABHD3 DDAH1 CRELD2 EPHA3 SDCCAG8 DDR2 PTK7 ZNF564 FBXW8 NASP CRYBA1 TMTC4 ATM EIF2AK4 FBXL20 ADCK2 CDK12 PRKG1 MARK3 CDC45
Column: NIHMS632238-supplement-2.xlsx-Table_S11-Unnamed_4
Caption: pairs overlapping between tumor and normal samples, 8,695 tumor specific fusion pairs were identified (**Supplementary Table 1**)

Genes (63): SMARCC1 TRAF3 PDCD6 SETDB1 USP16 SETD2 CCDC127 KMT5A NEK4 KDM2A ITPR1 SMARCA4 PPP1CB EHMT1 XPC NSD3 USP22 KMT2C PHC3 WNK1 KIF26B CARM1 TBC1D9 NISCH CLK2 KDM6A SETDB2 MBD2 KMT2A CREBBP CHD4 RCOR1 SRCAP TET3 NSD2 CTPS2 KDM5A HDAC2 SCMH1 PBRM1 MANF KDM4B MYSM1 PRDM6 SMARCA2 NUP98 B4GALT7 ARID1A EZH1 HDAC4 USP21 KDM4C NSD1 ASH2L OGT JARID2 EP300 CDH23 EFCAB12 ARHGEF17 ERBIN HAT1 HDAC1
Column: NIHMS632238-supplement-2.xlsx-Table_S13-Unnamed_3
Caption: pairs overlapping between tumor and normal samples, 8,695 tumor specific fusion pairs were identified (**Supplementary Table 1**)

Genes (96): ERH RPS4Y1 STIMATE-MUSTN1 YTHDF2 MLLT3 RNF31 KDM5A SETMAR SEC11A SYT12 MYO19 ZC3H3 KAT6A FNDC3B ASXL1 UHRF1 GTF2IRD1 RHOD PLB1 ASH1L CNBD2 SYTL5 TRDN BEND5 GRIN1 SNX18 PLEKHA2 SERINC2 CDH23 SMARCA5 ATG10 SETD2 KPNA6 KLK7 TERT PSD3 TNRC6B DDR2 MPND RCOR1 AKAP8L C2orf78 DCAF7 MLLT10 MCHR1 PKP4 PPP1R37 NIPAL4 ATM ANK1 ZNF500 TECPR2 APOM C19orf38 PRMT8 BCOR NINJ2 KYNU DNM2 FGFR1 DGUOK GSDMB CLIP2 TOP6BL DOCK3 PBRM1 AFDN NUTM1 MBD4 EP300 RAE1 DTX1 RBBP7 POLA1 NUP98 FAT2 SMYD3 NSD1 SHISA5 EXOC6B DMRT1 POGLUT1 ZNF346 NECTIN4 THBS3 DOCK2 XRCC2 ANO2 RHEBL1 DOCK6 RILPL2 TACC3 EIF2B3 ELL NUBP1 CHAF1A
Column: NIHMS632238-supplement-2.xlsx-Table_S13-Unnamed_4
Caption: pairs overlapping between tumor and normal samples, 8,695 tumor specific fusion pairs were identified (**Supplementary Table 1**)

Paper: PMC4468049
